Paper: PMC4409526
Gene lists read by software from the paper's tables and supplementary files (Rummagene). Names were converted to human gene symbols, whatever the organism studied; row order is not kept.

Column: v1.xml-Table_2-Gene; v1.xml-Table_5-Gene
Genes (5): ARHGEF2, IGF1R, MARCKS, PPP1R9A, PTPRF
